Paper: PMC8379370
Gene lists read by software from the paper's tables and supplementary files (Rummagene). Names were converted to human gene symbols, whatever the organism studied; row order is not kept.

Column: main.nxml--Primers
Caption: genes of interest were calculated using the 2−ΔΔCT method. Primer details are shown in **Table 1**  Details of primerSOX2OCT4NANOGP16P21P53SOX9Col2A1AGGGAPDH
Genes (7): CDKN2A GAPDH NANOG POU5F1 SOX2 SOX9 TP53
